Paper: PMC9393894
Gene lists read by software from the paper's tables and supplementary files (Rummagene). Names were converted to human gene symbols, whatever the organism studied; row order is not kept.

Column: Table_2.csv--Supplementary_table_2_The_statistical_metrics_for_key_DEGs_of_PCOS_patients
Caption: 509 up-regulated and 282 down-regulated genes, were identified in PCOS patients compared with controls (**Supplementary Table 2**)  Click here for additional data file
Genes (791): ID4, YIPF2, GABRB3, RRAS2, TXLNG, KCNQ1, ALAD, CHD4, NOC3L, ALCAM, USP29, EIF2S1, TMEM39A, ATP6V0E2, NEK3, CCDC25, POLR1E, EPS15L1, RGS14, CBX7, MRPL49, PTGER2, POLR1B, SETD4, P4HA1, SEC14L2, DYNC1H1, HOXD10, AIMP1, BYSL, WSB1, PSMB5, P2RX6, RBM28, FGF1, FOLR2, EMG1, PICALM, PCMT1, THAP4, SMPD3, MSH2, NDUFB5, NGRN, PPIE, PSAT1, LIAS, MAGI2, DDRGK1, ZFYVE21, DNMT3A, CACNB3, NAA10, MCAM, LGMN, PRMT3, CDK4, IFRD2, GABBR1, HSD17B11, CSNK2A2, AP1AR, MXRA8, MGAT2, MAPK6, ARAP1, TTC23, PRIM2, RRAGC, RUVBL2, SMC6, SLC39A8, GALC, GNA12, TM6SF2, HDC, CADPS2, INTS3, MOCOS, DOK3, NAP1L4, TMEM168, CTNNBL1, RARA, F2RL3, COX5B, RYR1, ABCD4, MAGEH1, ICAM1, BSPRY, ACSM3, MKRN2, F3, ACVR1, SRPK2, GPATCH4, TPD52L1, MSRA, CALB1, CPA3, TMEM185B, TMEM140, MED28, FYN, NDUFAF4, C3, ADRB2, THOP1, NRP2, POLR2A, COLQ, ANKZF1, SLC7A1, AGER, LMAN1, GOT1, INHA, PCCB, ENOPH1, USP39, UXT, TANK, ECI1, GM2A, ENTPD2, CDH6, SERPINI1, UCHL1, MDH2, INTS5, POU2F1, SH3YL1, GPN1, EIF3M, CENPN, SERPING1, APH1A, ABT1, SPINT1, PSMD8, TBL3, GNPDA1, ARHGEF3, DPH2, UNG, RBM5, COL13A1, COPS8, TMEM147, PIK3R2, PHKA1, AGK, PPAT, SRRM2, PRKCG, SLC47A1, LCP1, PHF21A, CYP27A1, SH3GL3, PRKAB1, SRSF6, CERS2, DDX6, MAGED1, DCAF11, DNAJA4, SLC29A3, KLF12, TUBB2A, EEA1, ARFIP2, ZFR, UTP6, CNTFR, CHD8, DHRS3, LAP3, PTDSS1, JAM2, ANKRD27, FARS2, MRPL46, ECHDC3, THNSL2, ACTL6A, RCL1, MED16, LSM7, WFDC2, SHC1, NME7, CCL2, TCF7, ABR, MYO1B, MYO9B, SUCLG1, CBX6, NRCAM, IVNS1ABP, CREG1, VDAC2, SLC31A2, WNT2B, CEBPG, UTRN, SEMA4G, HIP1R, UGCG, BIN1, BACE2, TTC27, ELK1, RNGTT, TFCP2, PMM1, SNAP29, RAB27A, ITPR1, PIK3CD, NNMT, DLG2, NPR2, SCMH1, MRPS35, LMCD1, SLC24A1, ARL8B, KHDRBS3, DTYMK, KRT18, ADCY3, XPNPEP1, PTPRJ, GPX3, INSR, PTP4A2, ETFDH, HEY2, SH3BGRL3, MCCC2, CLDN3, XRCC1, MCM6, IL17RA, PSMD14, MCCC1, ACVRL1, SH3BP4, KCNJ5, KCNJ15, ABCA1, MRPL52, CYSLTR1, ARMC1, EPHB3, LLGL2, PHYH, OGFRL1, AHNAK, FCER1G, TSG101, RAB31, S100A10, TRPS1, PYCARD, TRPC3, PCLO, PARL, SHMT2, SNCG, GOT2, SCAF11, F13A1, TTC33, KCNH2, TNFRSF14, HERC1, TDP2, TFAM, GAB2, PEX14, TMEM184C, CDH1, LCP2, MED1, SH2D3C, PTK2B, RWDD2B, AHCYL1, DEDD, SMAGP, TOLLIP, ORC5, RBFOX1, NQO1, UBA1, RAB28, IRF1, OXSM, MAGIX, AP1S2, PLAA, NIPBL, CRAT, DPYSL2, SLC25A13, KAZN, MAPRE1, COQ3, ARRB2, CD163, MMP17, IRS1, KCNK5, AFF1, TMEM176B, DOLPP1, VAMP4, MAK16, CEBPD, RPRD1A, TRIT1, PPP1CC, DERL1, C1QA, TACC3, CELF2, GPR19, TIMM8A, LTBP1, DCLRE1A, ST3GAL2, PLCB1, HSPA4, STAU1, ATP9A, CYP1B1, PGM1, SOCS3, AFG3L2, ADAM11, ADPRH, DNAJC12, MKLN1, MYCBP2, RAC2, CCDC106, ZMIZ1, ADM, RNF14, IGF2BP3, BZW2, SGMS1, NOTCH2, RNF144A, FBXO28, TRIM16, OSR2, SLC25A20, CDK16, AIMP2, RPP30, UBE2O, SGTA, TGFBI, PNO1, SLC18A1, TUBG1, UCHL5, KDELR3, NIPSNAP1, CBFB, TFB2M, AQP9, SMARCA2, CD82, ICMT, OGFR, XPO7, KLHL7, IDH3A, NMD3, RNF4, COPB1, ITPKA, METAP1, QDPR, TRIM62, VPS28, PMPCB, PITPNA, SEC22A, PRKCQ, SLC11A2, NTNG1, GADD45A, CD74, ITGB1BP1, RNF44, P2RY14, ECM1, SCFD1, AP3S1, PDE6D, DAPK1, CBLL1, SUGP2, TUBB2B, NEU1, HSPA9, DBP, CREBBP, APLP2, TAOK1, TLN1, MAP3K14, IGF2R, PLS1, COL4A1, CRIM1, TUBB, TNRC6B, DCAF15, FKBP4, NFAT5, ATP8A1, TRIM37, MTCH2, IMPACT, INVS, PEX7, SAMM50, GADD45G, ARHGDIB, IGSF6, ZFP64, GNPAT, RAB40B, MAK, NPRL2, C3AR1, PELP1, AMZ2, GTF3C4, PARP2, ZNF189, WDFY3, MRPS11, EXD2, MGAT5, ENPP1, CMTM6, FAM193B, CCT3, PUS1, TARDBP, ZNF202, CARHSP1, SGSM3, AURKC, XIAP, SLC7A4, GMFB, PHB2, CLPP, LSP1, IL10RA, CUL9, ALDH9A1, CYTH1, NINJ1, RAD51C, PAIP2B, IDH1, CPE, RPP40, HPCAL1, CXXC1, KPNA1, P4HB, PPP2R2A, MTIF2, PARP1, MRPS2, CTSH, FOXO4, SYNJ2, LGALS2, MLH3, CCL18, UTP18, LRIG1, FANCF, STAB1, SUPV3L1, BMP7, CDC23, UBFD1, CLEC1B, ATR, AAK1, NOL7, SF3B5, E2F5, ANXA3, UMPS, IL18, RCBTB2, ZNF771, CREBZF, CDYL, ETS2, ACP5, NAMPT, KRT19, RCAN1, NCOA3, UBA5, BOLA1, PHLPP1, SLC6A9, ACOT7, DECR1, AP3D1, NOP14, ATG2A, NMB, HIC2, MFSD1, SOCS6, DNAJA3, SHCBP1, TEP1, CD180, SLC16A6, SLC30A5, C1QB, RBM22, IL2RB, RAB20, OSBPL10, SDC2, UBE2A, CLDN1, CIAPIN1, CDC42SE1, NDN, HEATR6, FN3K, WBP4, TNIP2, POLDIP2, P4HA2, RAB23, SPRY2, RFC3, GCLM, MYH11, WDR13, MRC1, UBE2Z, CCDC28A, RAC1, BNIP1, PDLIM3, FKBP1A, MRPS30, PDE8A, PIP5K1B, ETHE1, SORD, C1GALT1, CYBRD1, ZBTB7C, YPEL1, AMOT, DCTN4, TGFB2, NPTX1, ANXA2, PFKP, DOK1, ANGPT1, TMEM87A, BABAM1, AMPD3, TAPBP, KLC2, SF3B3, IFT140, CDC16, KIF13A, TGFBR2, TXNL1, ADI1, SUV39H2, APPL2, LONP1, APOA1, ARL4D, SNX10, KDELR2, GRTP1, FAH, PGR, MEST, GSPT2, ST6GAL1, RND2, ARID5A, DHX30, TRIM33, SYNGR3, CD14, ICAM2, REPS1, DDX3X, DOLK, CACNA2D3, TEK, XPOT, VAPB, TPMT, RARRES2, TRAK1, NUP88, CAP1, LMAN2, SDAD1, FJX1, GSS, FBXO4, MAPK14, TRIM8, RECK, CDK5RAP1, HBEGF, IRF9, B3GALT4, KCNAB1, AGGF1, MUC1, SLC25A38, SEMA4A, DDX10, PAFAH1B1, HCLS1, ATXN7, ARMCX1, PHIP, USP11, MRPL44, NAT9, GTF2E2, TRIOBP, TRAPPC3, SLC6A8, IMMT, MARCKS, RAP1GDS1, RRP8, ABHD6, CDH3, LANCL2, PPIC, IDS, PKP4, S1PR1, PGAP2, SCRN3, COL8A1, RNASEH1, RANBP1, SERBP1, GPNMB, UNC13B, CHCHD3, TXN2, PPP2CB, CBR3, GPHN, SIKE1, STAP1, STRN3, STAT6, CCDC6, IFT57, CBY1, GDPD3, SLC38A10, SAE1, ZW10, PCCA, ABHD4, DDX49, CCT4, CDC73, ATOX1, LAPTM5, PTAFR, HMBS, KCND1, IQGAP1, SCN3A, EPM2A, PTPRZ1, RPS6KA1, PHC2, RBBP7, PAIP1, IGFBP3, SCRIB, POLR1C, ATP9B, MTHFD2, C1QBP, SASH3, KLHDC2, GPATCH1, TIMM44, STK24, CDADC1, NFKB2, DGUOK, TOB1, MRPS14, PSPH, FBRS, IRF7, MBNL3, GTPBP4, FASTK, RBP1, RGS10, ZBTB7B, MAU2, IVD, HOXB3, CACNA1G, EMP1, JAM3, PSMB4, HADHB, PSMD5, BMP4, CTRL, BAG2, FRYL, TLR1, TAGLN, POPDC2, PRKD2, LAGE3, OSBPL9, TNFRSF11A, AIFM1, AIDA, AIF1, BCL2, LRRC1, PDK1, SPCS2, CLN6, CETN2, MCF2, CSTF3, NEDD4, AR, PDLIM1, STK17B, ZNF292, DNASE1, PRDX2, FGFR1, ABI3BP, RSU1, RPA1, SSX2IP, PLIN3, CAPN7, PMVK, KLF5, JUP, SLC12A7, C5AR1, TBPL1, KLF15, CRY1
